Source: Rummagene, which extracts columns of genes from supplementary tables. Genes are given as human symbols even where the study used another organism, and not in the table's order.

Genes (6): BDNF, CCL2, CX3CL1, CXCL12, EGF, VEGFA
Column: v1.xml-Table_1-Ligand_Factor

Genes (5): CCR2, CX3CR1, CXCR4, EGFR, KDR
Column: v1.xml-Table_1-AssociatedReceptor

Genes (9): BDNF, CCL21, CCL3, CCR1, CCR4, CCR5, CXCL12, CXCL8, VEGFA
Column: v1.xml-Table_2-Ligand_Factor

Genes (5): CCR7, CXCR1, CXCR2, CXCR4, KDR
Column: v1.xml-Table_2-AssociatedReceptor

Paper: PMC5991092
